Paper: PMC9938566
Gene lists read by software from the paper's tables and supplementary files (Rummagene). Names were converted to human gene symbols, whatever the organism studied; row order is not kept.

Column: 12876_2023_Article_2672.nxml--SIGLEC
Caption: Version: TIMER 1.0. Data source of TIMER: TCGA-LIHC. The correlation results between PD-1, PD-L1, CTLA-**4**  Association between the expression levels of SIGLEC family members and the levels of T-cell infiltration and B-cell infiltration in HCC (TCGA database)CorSIGLEC1SIGLEC2SIGLEC3SIGLEC4SIGLEC5SIGLEC6SIGLEC7SIGLEC8SIGLEC9SIGLEC10SIGLEC11SIGLEC14SIGLEC15SIGLEC16
Genes (13): CD22, CD33, SIGLEC1, SIGLEC10, SIGLEC11, SIGLEC14, SIGLEC15, SIGLEC16, SIGLEC5, SIGLEC6, SIGLEC7, SIGLEC8, SIGLEC9
